Source: Rummagene, which extracts columns of genes from supplementary tables. Genes are given as human symbols even where the study used another organism, and not in the table's order.

Genes (8): METTL16, RBM15, METTL3, METTL14, VIRMA, WTAP, ZC3H13, RBM15B
Column: fimmu-15-1440398.nxml-Table_1-Gene

Genes (8): YTHDF2, YTHDC1, YTHDF3, ALKBH5, YTHDC2, FTO, YTHDF1, HNRNPC
Column: fimmu-15-1440398.nxml-Table_1-Gene_1

Genes (7): HNRNPA2B1, RBMX, IGFBP1, IGFBP2, LRPPRC, FMR1, IGFBP3
Column: fimmu-15-1440398.nxml-Table_1-Gene_2

Paper: PMC11554466
